Paper: PMC11866712
Gene lists read by software from the paper's tables and supplementary files (Rummagene). Names were converted to human gene symbols, whatever the organism studied; row order is not kept.

Column: 13046_2025_3342_MOESM2_ESM.xlsx-Genes_tested_in_panel-Additional_file_2_List_of_genes_screened_for_in_panel
Genes (591): ABCB1, ABCC2, ABL1, ABL2, ABRAXAS1, ACVR1B, ACVRL1, ADGRA2, ADGRB3, AGTRAP, AIP, AKAP9, AKT1, AKT2, AKT3, ALK, AMER1, AMPH, APC, APEX1, AR, ARAF, ARFRP1, ARID1A, ARID1B, ARID2, ASXL1, ATM, ATP11B, ATP4A, ATP6V0D2, ATR, ATRX, AURKA, AURKB, AXIN1, AXIN2, AXL, B2M, BAP1, BARD1, BAX, BAZ2B, BCL2, BCL2L11, BCL2L2, BCL6, BCL9, BCOR, BCORL1, BCR, BIRC2, BIRC3, BLM, BMPR1A, BRAF, BRCA1, BRCA2, BRD4, BRIP1, BTG1, BTK, BUB1B, CARD11, CASP8, CASR, CBFB, CBL, CBLB, CBLC, CCDC178, CCDC6, CCN6, CCND1, CCND2, CCND3, CCNE1, CD274, CD74, CD79A, CD79B, CDA, CDC27, CDC73, CDH1, CDK12, CDK4, CDK6, CDK8, CDKN1A, CDKN1B, CDKN1C, CDKN2A, CDKN2B, CDKN2C, CEBPA, CEP57, CHD1, CHD2, CHD4, CHD7, CHEK1, CHEK2, CHIC2, CIC, CIT, CREBBP, CRKL, CRLF2, CSF1R, CSMD3, CSNK2A1, CTCF, CTNNA1, CTNNB1, CUBN, CUL3, CYLD, CYP19A1, CYP2A6, CYP2B6, CYP2C19, CYP2C9, CYP2D6, DAXX, DCC, DCUN1D1, DDB2, DDR1, DDR2, DDX3X, DICER1, DIS3L2, DMD, DNMT3A, DOT1L, DPYD, DSE, EED, EGFR, ELMO1, EML4, EMSY, ENO1, EP300, EPB41, EPCAM, EPHA2, EPHA3, EPHA5, EPHA7, EPHB1, ERBB2, ERBB3, ERBB4, ERCC1, ERCC2, ERCC3, ERCC4, ERCC5, ERG, ERRFI1, ESR1, ESR2, ESRP1, ETV6, EXOC2, EXT1, EXT2, EZH2, EZR, FANCA, FANCB, FANCC, FANCD2, FANCE, FANCF, FANCG, FANCI, FANCL, FANCM, FAS, FAT1, FAT3, FBXO11, FBXO32, FBXW7, FGF1, FGF10, FGF14, FGF19, FGF2, FGF23, FGF3, FGF4, FGF5, FGF6, FGF7, FGF8, FGF9, FGFR1, FGFR2, FGFR3, FGFR4, FH, FLCN, FLT1, FLT3, FLT4, FN1, FOXA1, FOXL2, FOXO1, FOXP1, FRS2, FSTL5, FUBP1, FZD3, G6PD, GABRA6, GALNT17, GAS6, GATA1, GATA2, GATA3, GATA4, GATA6, GEN1, GID4, GLI1, GNA11, GNA13, GNAI2, GNAQ, GNAS, GNAT2, GOPC, GPC3, GPR78, GREM1, GRIN2A, GRM3, GRM8, GSK3B, GSTP1, GXYLT1, H3-3A, H3C2, HGF, HNF1A, HOXB13, HRAS, HSD3B1, HSP90AA1, HSPH1, IDH1, IDH2, IFITM1, IFITM3, IGF1R, IGF2, IGF2R, IGSF10, IKBKE, IKZF1, IKZF4, IL2RA, IL2RB, IL2RG, IL6, IL6ST, IL7R, INHBA, INPP4B, IRAK4, IRF2, IRF4, IRS2, ITCH, JAK1, JAK2, JAK3, JUN, KAT6A, KDM4B, KDM5A, KDM5C, KDM6A, KDR, KEAP1, KEL, KIAA1549, KIF5B, KIT, KLC1, KLF6, KLHL6, KMT2A, KMT2C, KMT2D, KNSTRN, KRAS, KREMEN1, LAMA2, LCK, LMO1, LPAR2, LRP1B, LRRK2, LTK, LYN, LZTR1, MAGI2, MAGI3, MAGOH, MAP2K1, MAP2K2, MAP2K4, MAP3K1, MAP3K4, MAP4K3, MAP7, MAPK1, MAPK3, MAS1L, MAX, MCL1, MDM2, MDM4, MED12, MED13, MEF2B, MEN1, MET, MIER3, MITF, MLH1, MLLT3, MPL, MRE11, MSH2, MSH3, MSH6, MST1R, MTOR, MUC16, MUTYH, MYC, MYCL, MYCN, MYD88, MYO18A, MYO1B, NBN, NCOA2, NCOR1, NEK2, NELL2, NF1, NF2, NFE2L2, NFKBIA, NIPA2, NKX2-1, NKX2-8, NKX3-1, NOTCH1, NOTCH2, NOTCH3, NPM1, NRAS, NRCAM, NRG1, NSD1, NT5C2, NTRK1, NTRK2, NTRK3, NUP93, OR5L1, OTOP1, PAK3, PALB2, PAX5, PAX7, PBRM1, PCBP1, PCGF2, PDCD1LG2, PDGFRA, PDGFRB, PDK1, PDZRN3, PHF6, PHOX2B, PIK3C2B, PIK3CA, PIK3CB, PIK3CD, PIK3CG, PIK3R1, PIK3R2, PLCG2, PMS1, PMS2, PNP, POLD1, POLE, POT1, PPARG, PPM1L, PPP2R1A, PPP2R2A, PRDM1, PREX2, PRF1, PRKAR1A, PRKCI, PRKDC, PRKN, PRPF40B, PRSS8, PSMB1, PSMB2, PSMB5, PSMD1, PSMD2, PTCH1, PTEN, PTGFR, PTPN11, PTPN12, PTPRD, QKI, RAC1, RAC2, RAD21, RAD50, RAD51, RAD51B, RAD51C, RAD51D, RAD54L, RAF1, RANBP2, RARA, RARB, RARG, RB1, RBM10, RECQL4, RET, RHBDF2, RHEB, RHOA, RICTOR, RIT1, RNF43, ROS1, RPS6KB1, RPTOR, RUNX1, RUNX1T1, RXRA, RXRB, RXRG, S1PR2, SAMD9L, SBDS, SCN11A, SDC4, SDHA, SDHAF2, SDHB, SDHC, SDHD, SEC16A, SEPTIN9, SETBP1, SETD2, SF1, SF3A1, SF3B1, SH2B3, SHH, SHOC2, SLC22A1, SLC22A2, SLC31A1, SLC34A2, SLC45A3, SLC7A8, SLC9A9, SLCO1B1, SLIT2, SLX4, SMAD2, SMAD3, SMAD4, SMARCA4, SMARCB1, SMARCE1, SMC1A, SMC3, SMO, SNCAIP, SOCS1, SOS1, SOX10, SOX2, SOX9, SPEG, SPEN, SPOP, SPRED1, SPTA1, SRC, SRSF2, SSTR1, STAG2, STAT3, STAT4, STK11, SUFU, SUZ12, SYK, SYNE3, TACC3, TAF1, TAS2R38, TBX20, TBX3, TCERG1, TCF7L2, TENT5C, TERT, TET2, TFG, TGFBR2, THSD7B, TMEM127, TMPRSS2, TNFAIP3, TNFRSF14, TOP1, TOP2A, TP53, TP53BP1, TP63, TPM3, TPM4, TPMT, TRAF5, TRIO, TRRAP, TSC1, TSC2, TSHR, TYK2, U2AF1, U2AF2, UBR3, UGT1A1, USP16, USP25, VCL, VEGFA, VHL, WEE1, WNK2, WRN, WT1, WWP1, XPA, XPC, XPO1, XRCC2, YAP1, YES1, ZBED4, ZBTB2, ZFHX3, ZIC3, ZMYM3, ZNF2, ZNF217, ZNF226, ZNF473, ZNF595, ZNF703, ZRSR2

Column: 13046_2025_3342_MOESM2_ESM.xlsx-Genes_tested_in_panel-Unnamed_1
Genes (19): ALK, BCR, BRAF, BRD4, CD74, EGFR, FGFR1, FGFR2, FGFR3, KIF5B, MET, NRG1, NTRK1, RAF1, RARA, RET, ROS1, TACC1, TACC3

Column: 13046_2025_3342_MOESM5_ESM.xlsx-P_and_LP-Unnamed_1
Genes (59): APC, ARID1A, ASXL1, ATM, B2M, BCORL1, BRCA1, BRCA2, CDC73, CDKN2A, CHD2, CSMD3, DAXX, DCC, DMD, EGFR, ERRFI1, ESRP1, FAT1, FBXW7, FGFR3, GRIN2A, GSTP1, IDH1, INPP4B, KDM5C, KDM6A, KEAP1, KMT2D, KRAS, LRP1B, MAX, MEN1, MET, NCOR1, NF1, NF2, PIK3CA, POT1, PPP2R2A, PTEN, PTPN11, PTPN12, PTPRD, RANBP2, RB1, RBM10, RNF43, ROS1, SETD2, SF3B1, SH2B3, SLIT2, SMARCA4, STK11, TGFBR2, TP53, WNK2, ZMYM3

Column: 13046_2025_3342_MOESM6_ESM.xlsx-VUS-Unnamed_1
Genes (272): ABCB1, ABCC2, ABL1, ABL2, ACVR1B, ADGRB3, AIP, AKAP9, AKT3, ALK, AMER1, AMPH, APC, ARFRP1, ARID1B, ARID2, ASXL1, ATM, ATP11B, ATP4A, ATR, ATRX, AXIN1, AXIN2, BARD1, BAX, BAZ2B, BCL6, BCL9, BCOR, BCORL1, BCR, BIVM-ERCC5, BMPR1A, BTK, CARD11, CBLB, CBLC, CD274, CD79B, CDA, CDC27, CHD1, CHD2, CHD7, CHIC2, CIC, CIT, CREBBP, CRLF2, CSMD3, CTCF, CTNNA1, CTNNB1, CUBN, CYP2C9, CYP2D7, DCC, DDR2, DDX3X, DIS3L2, DMD, DNMT3A, DSE, ECT2L, EED, EGFR, ELMO1, EML4, EMSY, EP300, EPHA2, EPHA3, EPHA5, EPHA7, EPHB1, ERBB4, ERCC3, ERCC5, ERG, ESR1, ESRP1, EXOC2, EXT1, EXT2, FANCD2, FANCI, FANCM, FAT1, FAT3, FBXW7, FGF10, FGF9, FGFR1, FGFR3, FLT1, FLT3, FN1, FOXL2, FOXP1, FSTL5, FZD3, GABRA6, GALNT17, GATA3, GLI1, GNAI2, GPR78, GRIN2A, GRM3, GRM8, GXYLT1, HSP90AA1, IGF1R, IGF2R, IGSF10, IKZF1, IL2RA, IL2RG, IL6ST, IL7R, INHBA, IRAK4, IRF4, JAK1, JAK2, JAK3, KAT6A, KDM5A, KDM6A, KDR, KEAP1, KIAA1549, KIF5B, KIT, KLHL6, KMT2C, KMT2D, KNSTRN, LAMA2, LCK, LRP1B, LRRK2, LZTR1, MAGI2, MAP2K1, MAP4K3, MAP7, MAPK1, MDM4, MED12, MED13, MITF, MLH1, MLLT3, MPL, MRE11, MSH6, MTOR, MUTYH, MYD88, MYO18A, NCOA2, NCOR1, NEK2, NELL2, NFE2L2, NFKBIA, NOTCH1, NOTCH2, NOTCH3, NRCAM, NSD1, NT5C2, NTRK1, NTRK2, NTRK3, OTOP1, PAX3, PCBP1, PDCD1LG2, PDGFRA, PDGFRB, PDZRN3, PIK3C2B, PIK3CG, PMS1, POLD1, POLE, POT1, PPARG, PRDM1, PREX2, PRF1, PRKCI, PRKN, PRPF40B, PSMB1, PTCH1, PTEN, PTPN11, PTPN12, PTPRD, QKI, RAD50, RANBP2, RARA, RARB, RB1, RECQL4, RET, ROS1, RXRG, SBDS, SCN11A, SDHA, SDHD, SETBP1, SF3B1, SLC22A1, SLC22A2, SLC45A3, SLC7A8, SLCO1B1, SLIT2, SMAD4, SMARCA4, SMC1A, SMC3, SMO, SOX2, SOX9, SPEN, SPOP, SPRED1, SPTA1, SRC, STAT3, STAT4, STK11, SUZ12, SYK, TAF1, TBX3, TCERG1, TCF7L2, TET2, TGFBR2, THSD7B, TNFAIP3, TOP1, TOP2A, TP53, TP53BP1, TP63, TRIO, TRRAP, TSC2, TSHR, USP16, USP25, WDCP, WEE1, WNK2, WT1, XPC, XPO1, YAP1, ZBED4, ZFHX3, ZMYM3, ZNF217

Column: 13046_2025_3342_MOESM7_ESM.xlsx-LRP1B_JS_klar-Unnamed_1
Genes (75): ABL1, ACVR1B, ALK, AMER1, ARID1A, ASXL1, ATM, ATR, ATRX, AXIN2, B2M, BAX, BCL6, BCOR, BCORL1, BRCA2, CD79B, CDKN2A, CIC, CSMD3, DCC, DMD, DNMT3A, EED, EGFR, EPHA3, EPHA7, ERBB4, ERRFI1, ESRP1, EXT2, FAT1, FAT3, FGFR1, FN1, GATA3, GRIN2A, GSTP1, INPP4B, KDM5C, KEAP1, KIT, KMT2C, KMT2D, KRAS, LRP1B, LZTR1, MAX, MEN1, NFKBIA, NOTCH2, PIK3CA, POT1, PPP2R2A, PREX2, PTEN, PTPN12, PTPRD, RB1, RBM10, RECQL4, RET, RNF43, SETD2, SF3B1, SLIT2, SOX2, STK11, TGFBR2, TP53, TP53BP1, TRRAP, TSC2, ZFHX3, ZMYM3

Column: 13046_2025_3342_MOESM8_ESM.xlsx-Blad1-Additional_file_8_Co-variants_among_the_most_commonly_mutated_genes_within_the_cohort
Genes (20): ADGRB3, ATM, CSMD3, CUBN, DMD, ERBB4, FAT1, FAT3, FLT1, KMT2D, KRAS, LRP1B, MED12, MTOR, PREX2, PTPRD, SETBP1, SPTA1, TP53, TRRAP
